Paper: PMC7750517
Source: Rummagene, which extracts columns of genes from supplementary tables. Genes are given as human symbols even where the study used another organism, and not in the table's order.

Column: Table_1.docx-0-Index_case_2
Caption: the investigations in the index cases and prenatal cases are summarized in Figure 3 (**Supplementary Table 1**)  Click here for additional data file
Genes (30): CFTR, STAT3, FOXP3, ZBTB24, RAG1, CYBB, NCF2, ITGB2, HPS1, FADD, RAB27A, CD40LG, WAS, STXBP2, NCF1, IL10RA, FERMT3, STX11, SAMD9L, UNC13D, PRF1, ATM, AICDA, JAK3, BTK, IL2RG, DOCK8, ZAP70, DNMT3B, ADA
